Gene lists read by software from the paper's tables and supplementary files (Rummagene). Names were converted to human gene symbols, whatever the organism studied; row order is not kept.

Genes (1630): LUC7L, RXRB, RBMX2, PPP2R1A, ILF3, MORF4L1, MAGOH, TFDP1, DHX38, RPS14, CLK1, ABL2, VRK1, HMGN2, PAIP1, HMGN1, WTAP, COPB1, YWHAE, RPL13A, PUM1, RTN4, TUBA1C, ZMYND8, NIP7, PARK7, HMGB2, PPIL1, HNRNPH1, SRPK1, SRSF1, BRD4, DNM2, MED10, RAB10, MAGI1, MBD3, SNRNP40, RRP1, TOX4, VPS13C, COPG1, UBAP2L, TUBB4A, LSG1, NABP2, IWS1, NMNAT1, SMARCA2, EIF3A, BCLAF1, PRPF3, SUGP1, TPM4, MARCKSL1, NAV1, ANP32A, EIF4A3, PA2G4, CGGBP1, SNRPB, CWC22, LSM14A, PRPF40A, BRCA1, TASOR, LIMA1, DHX16, WAC, MED1, PFKP, DNAJC17, MED6, XPO1, CBX4, DDX42, ARL1, MAGOHB, FUBP1, FRG1, CDK9, SERPINB1, TPX2, RPS18, MBNL1, RTF2, LARP1, PRPF18, PRPF4, EIF3G, PPIL4, AURKA, SH3GLB2, ACTG1, CWC25, NOC3L, RAB35, PHF8, RBM4, ZNF146, SMC3, NUP50, PHGDH, TFRC, CELF1, SRSF9, INTS1, CIRSR, CALU, SIAH1, POU2F1, CAPRIN1, VAPA, DDX5, EIF3D, SSRP1, PDCD2, METTL3, SETD2, FRA10AC1, GTPBP4, PPP1R12B, SPTY2D1, CPPED1, ING3, IKZF1, PURA, DNAJC7, RPL21, EXOSC9, ACTR5, SF3B4, VPS72, TCOF1, WDR83, SEPTIN6, LENG1, ANK3, ALKBH5, CSNK1A1, KCTD18, PABPC4, STEEP1, MICAL3, RBM10, RPL23, SERBP1, ZC3H4, DSN1, FIS1, C19orf53, EIF3K, CAAP1, CBLL1, PRDX6, MED29, LGALS1, TOP1, CDC40, ORC2, FN3KRP, CHAMP1, CAD, G3BP1, UBTF, NUFIP2, MAP7D3, INO80E, TAF7, BCAS2, ATG3, RPL10A, ZNF281, HSP90AA1, POLR2K, WDR70, CSTF2, PCBP3, TP53BP1, UBP1, RPL10, PCNP, CCDC9, TXN, IKZF4, ESYT1, RPL13, RPRD1B, PPIG, RPL29, PPP1R10, HNRNPF, NOL8, LEO1, SRSF3, HSPA8, GTF3C4, RPL7A, RAB2A, CDYL, HNRNPH3, CHCHD2, SRBD1, ARGLU1, PDIA3, NOP56, EIF3L, PLRG1, REEP5, DEK, IGF2BP2, UTP18, H1-3, CLK3, RANBP1, CCNA2, DDX27, ATXN7, INTS9, LSM5, KDM1A, EHMT2, KIF23, RBM6, RAB5C, EEF1A1, RFC1, THRAP3, NOP16, SNW1, DDX19A, PPP1CA, PCBP2, FXR1, SEPTIN8, NOM1, EIF2S1, DHX35, EIF2S2, FOXJ3, ACTB, RFC5, KRT19, ELF4, UCHL5, EDF1, ATP6V1B2, BMP2K, ACTR8, POLR1B, POLR2I, SON, URB1, PSME3, RPS11, GRB2, TAOK3, LRRFIP2, XAB2, TCP1, NARF, RFX5, TEX10, PCF11, TADA3, WDR82, ORC1, PLEC, NDEL1, TUBA1A, EEF2, MYH9, ACTL6A, ORC4, LARP7, SF3B5, EIF3J, HSP90B1, STIP1, RPA2, TAF5L, RPL19, MED24, FBL, ACIN1, ZCCHC17, PDS5B, CCT2, RPS6, ZC3HAV1, HNRNPU, SLTM, NOL6, TATDN2, SPTBN1, NFATC2, CDKN2AIP, ENY2, YWHAZ, TPM3, CDK2, BUD31, PAICS, LMNB1, DSP, SNRPD3, RSU1, TADA2B, TMOD3, LTV1, KRT74, PPIL3, TPM1, SQSTM1, YTHDF2, ARID1A, H1-2, MIDEAS, H1-10, ZNF598, MNAT1, SMARCA4, ATXN7L2, RANBP2, GSE1, RBM26, AP3S1, IK, COPA, PFKM, YJU2B, CORO2A, RBM17, KRT6B, EXOSC4, INO80B, SNIP1, GAPDH, SPECC1, YWHAH, MICALL2, CWC27, PRPF19, ANLN, ANAPC7, HSPD1, DPY30, EIF2B4, COPZ1, RPS23, SMARCA5, CHD2, RBM12B, RPS25, PDIA6, FLNA, FASN, PPIE, PARP1, PSMD6, KIF2C, FHL3, CDK13, NSUN5, SUPT5H, CSTF3, EFTUD2, DNAJC10, GTF3C1, WDR89, STMN1, CEBPZ, DHX36, RCC2, SNRPA1, SCYL1, RBM47, EIF4A1, RBPJ, MPP1, DLGAP5, CNOT12, CORO1B, RRP15, PRSS1, API5, MAP4, KRT13, STRAP, UBN2, TFIP11, KIF4A, TNPO3, JUP, HNRNPL, DDX50, RPS16, ATL3, TIPRL, MELK, DNMT1, RBM4B, ARID3B, CORO1C, POLR1G, H1-5, DIAPH3, GCC2, TOE1, AKAP17A, ZNF326, SRFBP1, MED15, MED20, RPA3, NUCKS1, TOP2A, GATAD2A, DNAJC6, RBBP5, PRCC, CCT8, SF3B2, AFF4, LRRC59, TPD52L2, HPCAL1, VAPB, ZNF207, LRRC40, PAXIP1, TBL1X, TMPO, RPSA, NPM3, HDAC10, CHEK1, COPG2, U2AF1L4, PRC1, SNCG, MYL6B, INPPL1, ZCCHC10, RPL12, SYF2, KRT8, TJP1, SPTA1, XRCC5, TRA2A, XRCC1, TNPO1, ARL6IP4, GEMIN5, MKRN1, EAPP, SUB1, XRN1, POTEE, TAF15, PKM, LRRFIP1, NCBP1, NONO, ZC3H13, THOC2, SEPTIN7, SARNP, FAM120A, HMGB1, NOP14, INTS2, SRCAP, KIF11, SF1, SRP14, LAS1L, RPL8, RPRD2, DHX9, RFC4, CSK, POP4, BANF1, GART, HNRNPH2, MED13, SPR, GTF3C3, LSM2, FIP1L1, DYNLL2, CDK1, NCBP2, TFCP2, KRT77, GRWD1, HNRNPA0, SRP68, PPIA, TCERG1, RAP1A, TPD52L1, PRP4K, SAMSN1, SPC24, RHOG, UBN1, SPC25, PQBP1, VEZF1, ERCC6L, WDR36, WIZ, ZNF184, SART1, MSH6, POLR1A, DPF2, BUB3, PRRC2A, CPSF2, RAB21, SHCBP1, ALDOA, MEF2D, TAF6L, RBM22, RNF2, RALY, BLM, NOP2, ZHX1, HNRNPC, ORC6, PRKCSH, KANSL3, STAT5A, RUVBL1, NOL11, FLYWCH2, SRSF8, ZNF638, RBM3, DNAJA1, GATAD2B, PUM2, MAPRE1, DNAJA2, PELP1, ANKRD11, CDC23, TERF2IP, PDAP1, RSL1D1, ACTA1, TAF10, CSTF1, PSIP1, RAE1, CDC5L, TCF3, HNRNPD, KIF22, SSBP3, CDK10, MAP7, KAT5, RPLP0, CDC37, HRC, ZMYM2, SUPT6H, RPS5, SDE2, KRR1, NCOA5, SCAF1, CDCA2, MTA1, SFSWAP, GIGYF2, CDC42EP4, MDC1, SNRPE, SAFB, NKTR, MTA2, CHERP, CNOT3, KRT1, DDX17, FERMT3, TERF2, AHCTF1, BLTP3A, KDM6A, EXOSC7, PRPF8, RPS13, PPP2CA, TRIP12, RAD18, RAD23B, PDCD6IP, PCMT1, STAG2, CFL1, MAD2L1, SENP3, HSBP1, H2BC21, SRSF11, NACA, ALYREF, MAK16, ZBTB35, SCYL2, IPO5, TBL3, RPS28, BRD9, C1orf35, MYH8, SNRPD2, RBM27, EMG1, BAG4, EIF3C, TAGLN2, PES1, NIPBL, STAU1, RPL26, ZNF512B, CLCC1, DDX46, CBX8, PDCD4, RBBP6, RPL31, RPS2, HAGH, ZEB2, PAK1IP1, SNAP29, SH3GLB1, ERH, PRPF31, DIDO1, HNRNPA2B1, NFRKB, NXF1, INTS10, INTS8, RUVBL2, RPS27A, HRNR, SETD1A, MFAP1, EIF3H, RECQL, DMAP1, COPE, FYTTD1, RPS21, HIC2, SLBP, ABL1, DYNLL1, POLR2D, MTDH, MSI2, RPS4X, RPS3, HSD17B4, DDX39B, SAFB2, PATL1, RPS9, CNBP, ADNP, NSRP1, USP39, BRIX1, ERCC3, MTA3, TACC3, ACTN4, RBM23, KRT14, SNRPC, IRF2BP2, TMED10, FEN1, PKN3, KPNA1, GTF2H4, TIMM44, RTF1, RIOK1, MRGBP, RPL30, GSPT1, WDR12, CPSF1, MSN, CD2BP2, DHX34, THOC1, PRMT5, RPL23A, SMARCE1, RRP7A, SMC2, CSE1L, EBNA1BP2, SMCHD1, MAP1A, GSR, CEP170, TSR1, DDX47, ZC3H6, RPL28, GTF3C5, CLASP1, CSNK2A1, GTF2I, CAPN1, NME1, FAM32A, RNMT, H2AC21, DDX1, SNRPF, CDC73, TXNL4A, GNB1L, ZC3H18, GIGYF1, TTF2, TCF25, LYAR, CCNL1, EXOSC10, RCOR1, THOC3, PGK1, NBN, PPIL2, TOP2B, RNF113A, GNL3L, QSER1, DDX18, MPHOSPH8, NAP1L1, SAP18, NUP153, FUS, PTBP2, CDC26, WBP4, WBP11, PINX1, TJP2, KIFC1, CHD9, UBAP2, PLOD1, HSPB1, FARSA, CALR, CAST, PHF6, ARHGEF2, MKRN2, AHNAK, ATG2A, TUBB3, ZNF318, MAD2L1BP, RPS12, RSBN1L, ZNF622, KRT76, PRSS3, CANX, TUBB6, RAB11A, CCNB2, PSME1, MEPCE, DYNC1LI1, PTTG1, RAN, RBM42, RPS10, OGT, CAPZB, RPL24, PRPF6, MATR3, FOXK2, CDC6, RPL34, NOSIP, DDX19B, CSTB, TAL1, KRT10, RPA1, TUBB, RPL17, CPSF3, SMAP1, RPL27A, CDC42, ARID3A, ARID2, URB2, MAGED2, FBXO22, ORC3, DOCK11, RAVER1, POP1, AP3D1, MSL1, CCNT1, PRDX1, RTN3, INO80, NUP214, G3BP2, RPLP2, RSRC2, PHF3, CCDC59, TRRAP, CREBBP, CCT3, REXO1, TUBB4B, INTS12, NPLOC4, GTF3C2, RNF20, CDK12, HNRNPUL1, CIAO1, NOL9, GSPT2, EIF3I, GAK, RBM25, P4HB, TUBA4A, CDC42EP1, RPL9, KPNA2, VAT1, KRT6A, HIRA, MYL6, TAF9B, ANXA1, EXOSC3, RAB8A, HBS1L, RPN1, SF3A1, DNAJB1, P4HA1, UBL5, CIZ1, CDCA8, RRP1B, RBBP7, ATP6V1G1, NKRF, PDIA4, ZGPAT, CKAP5, CACYBP, NUP210, LSM4, SKA2, LMNA, TGM2, HBE1, MAD1L1, GAPVD1, CXXC5, XPC, ASPM, MORC3, ANXA2, ARFGAP1, MTREX, DKC1, RPL6, CPSF4, ARFGAP2, SMARCC1, HCFC1, MED23, KRT18, CUX1, ZRANB2, WDR33, BPTF, RPS8, DDX23, CSTF2T, CHD1, NHP2, E2F7, TBL1XR1, ZC3HC1, SRSF5, YBX1, SUPT7L, PRDM10, PCID2, AP2B1, HBZ, PHF21A, HDAC2, ADAR, IRF2BP1, NUP35, PPP1CB, RRS1, SKA3, DDX10, CLTA, MEF2C, SF3A2, BCAT1, UPF1, MKI67, YJU2, YWHAQ, PWP1, KAT2A, YTHDC1, CKS1B, EIF3B, GAR1, CMAS, FN3K, KHDRBS1, RPL7, EIF4A2, TRIM25, HNRNPM, PSRC1, RBBP4, RPL22, POLR1F, MYBBP1A, DAZAP1, SCAF11, PRKRA, ZFR, DDX20, CLSPN, GPATCH4, DNTTIP2, MED9, DCD, PPIB, LIN28B, POLR2A, NOB1, IQGAP1, ATXN2L, PHLDB1, SSR3, PFKL, SET, S100A11, CNOT1, UBE2L3, MED28, XPO7, MORC2, ZCCHC8, HOXB9, TK1, SNRNP200, DYNC1I2, SNRNP48, KPNB1, PKP3, SRSF4, NOP58, MLLT1, UTP20, SPAG5, RPL4, SSB, HBG1, APTX, PPM1H, TTC14, HNRNPA3, ZNF830, MAP1B, NFIC, CD2AP, H2BC18, GOLGA4, RP9, IGF2BP1, PELO, NCOR1, SNX9, MEN1, BOD1L1, AQR, ZNF385A, PBRM1, HDAC1, KPRP, TSG101, UBA52, STAT3, MPRIP, GNL3, BCOR, GTF2F1, SRSF2, CHD7, CTTN, APEX1, C9orf78, ZNF768, U2AF2, CDK11A, INTS7, ACLY, DCTN2, ZNF512, TIA1, RBM12, RBMXL1, USP42, TAF8, PRPF38B, EIF1, ZFP91, BUD13, SUMO2, INTS3, PPHLN1, SMU1, HNRNPCL1, RPL5, SMARCC2, NUP155, HMX3, TRA2B, RAD21, H2AC20, TECR, SNRPG, HEATR1, TADA1, FAM50A, SRRM2, LUZP1, SYNCRIP, FTSJ3, CCDC12, RAB14, WDR18, NPM1, SKIC8, RAB11FIP1, ACTR3, MYL4, LIG3, THOC6, YEATS2, BYSL, SNX3, MIS12, CCDC174, KIN, ZNF451, CIAO2A, INTS4, SETX, SFPQ, JMJD1C, VCP, RPS27, RSL24D1, SCAF4, RPL37A, RPL38, CHD8, PUF60, RREB1, PABPC1, CBX1, CPSF7, LBR, CTNNBL1, MYBL2, PLIN3, RECQL5, CPSF6, RPL36, MYH11, DYNC1H1, POLR2E, PLK1, RING1, SRSF6, MED12, RBM39, ZNF609, FLII, FUBP3, GCLM, SF3B3, RPL27, EEF1G, SNRPD1, PTGES3, KAT2B, KDM3A, NKAP, RPF2, PHAX, NUP62, GRB10, LSM7, YY1, TCEA1, YEATS4, YTHDF1, CRKL, RBFOX2, PSPC1, CLINT1, LIN54, NUDC, KRT80, SAR1A, RPS19, QKI, SLAIN2, SYAP1, TTK, MAP2K7, CTDSPL2, WDR5, GTSE1, EIF2S3, YWHAG, COIL, DDX6, EDC4, SMARCD2, PRRC2C, ELF1, KPNA3, CEP44, AVEN, WRAP53, PAFAH1B1, RBMX, SASS6, DIAPH1, RAB8B, NAT10, RPL18, THOC5, NOL7, STRBP, TRIM32, CENPE, GPKOW, FLNC, ILKAP, CCDC137, DDOST, RBM28, SAMD1, RAD51AP1, DNAJB6, CIRBP, NUDT16L1, EIF4EBP1, ARL6IP1, KRT2, FLG, RPS3A, KIF20B, KRT78, RAB1B, EXOSC1, RBM45, DDB1, SMAP2, EIF4B, SOD1, SERPINH1, BARD1, RPL36AL, MRTO4, SURF6, ENO1, SREK1IP1, RPS27L, NUF2, SMC6, CTR9, UTP3, EMD, RAD50, PARP12, RFC3, HNRNPR, FAU, AP2M1, CHD4, SRP72, PPA1, TRIM28, CAPZA1, WDR75, MYCBP, EXOSC5, THYN1, ZKSCAN1, RAB3GAP2, RSRC1, BSDC1, UIMC1, CLP1, PABPC3, VASP, KDM3B, RPL18A, SNRPB2, PNISR, CLIC1, RBM7, PCBP1, MYH14, RFC2, TPR, CCT5, INIP, HNRNPAB, PRPF38A, SMC4, EIF5B, MED14, SIPA1L1, MACROH2A1, RPL11, RPLP1, RPS20, HMMR, CHD3, RHOA, EIF4E, SIN3A, BMS1, ZC3H11A, KHSRP, SYMPK, PAGR1, CHMP1A, EPC1, NOC2L, CBX5, TMOD1, DHX15, EXOSC8, KIF2A, ZMAT2, CAPN2, BCR, HSP90AB1, AP2A1, MED16, EHMT1, PPP1R8, HMGA1, NAPA, SATB2, NET1, RCOR3, KTN1, NMD3, APOBEC3C, CTPS1, ARL8B, SUDS3, SUGP2, BCAP31, AKAP8, RIF1, CETN2, KPNA4, SUGT1, CCT4, CHTF8, PTMA, TRIP11, SNRNP27, TTC1, ANP32E, SUPT16H, PICALM, ARFGAP3, ARPC2, CDC16, TAF9, MOV10, ELAVL1, TIAL1, RPL35, ANP32B, PPP1R14A, CPNE3, REEP6, RPN2, LANCL1, NEFL, KIF14, HDAC6, GMPS, EWSR1, CDK7, ARF3, FBXO5, BAZ1B, PIAS1, DDX39A, HDGF, PAF1, FAM133B, UPF3B, VIM, UBQLN1, TUBB2A, RNPS1, MORF4L2, FNBP4, SKP1, H2AZ2, BRD8, MPHOSPH6, TLN1, C12orf43, BUB1B, SMARCB1, ARPC1B, CSNK2B, SPECC1L, PABPN1, BAG2, MDN1, SP1, USP48, CLASRP, NUSAP1, RPL32, MCRS1, MYH10, CHTOP, ZFC3H1, MYO1C, GTF2F2, RPS24, ABCF1, CWF19L2, CENPQ, LRRC57, RAB1A, CLK4, ASF1A, SREK1, HEMGN, SEPTIN11, RPL15, CWC15, RPL36A, EIF5A, GTF2H1, XPO5, CAPNS1, ZC3H14, HLTF, CLTC, MBD2, GPATCH8, FARSB, ELF2, KRT9, APOBEC3B, KRT16, HTATSF1, EIF3M, MED4, SMC5, RSBN1, SMNDC1, LDHB, NUMA1, TBL2, MED17, CCT6A, RPAP3, NR3C1, PGAM5, RPL3, FAM114A2, RRP9, CDC7, SF3A3, ARCN1, PTBP3, RAB3GAP1, TRAFD1, HNRNPK, SRSF7, LDHA, CASC3, SND1, DDX41, PPP1R12A, EIF6, DNAJC9, ZNF24, YWHAB, CCNB1, CDC27, UTP15, ZNF687, NOLC1, EIF4G1, RPS15, LUC7L2, C19orf47, MZT2A, SF3B1, ASH2L, DDX52, NFATC2IP, SRRT, CEP55, RPL14, CCAR1, EPRS1, EIF4G2, RACGAP1, ZMYM4, KANSL1, THOC7, INTS6, PRKRIP1, SMTN, PPP1CC, HP1BP3, IGF2BP3, NOP10, FLG2, RPL35A, CLK2, EIF3E, MYO18A, GATA1, CABIN1, NUDT21, CTNND1, PHF5A, U2SURP, SNX5, YTHDF3, TARDBP, WDR48, PHRF1, CIT, RBM15, NSMCE2, RBM5, COPB2, TGIF1, ST13, CELF2, EP400, KRI1, CDK8, LIN9, HDAC3, ZC3H3, CHMP2A, STMN2, PDCD6, SRP54, CAT, DDX54, NES, SLU7, KDM1B, SRRM1, PNO1, WDR43, NAP1L4, MCTS1, POR, DNM1, DBF4, KAT8, PDS5A, GFAP, CRNKL1, SNRPA, EXOSC2, MLLT10, POLDIP3, SAP30BP, NAPG, EXOSC6, RANGAP1, PRKDC, RNPC3, ILF2, METTL14, GTSF1, KRT5, SNRNP70, ZNF346, RRP12, YKT6, WDR3, SKA1, MED8, MED27, INO80C, CACTIN, MAP7D1, CNN2, MYO6, CCNK, PDCD11, HNRNPA1L2, LRWD1, PDLIM7, LUC7L3, POLR2B, DDX21, SMARCAD1, BAP1, MPG, PTBP1, MARK2, RBM15B, SS18, PBK, CCT7, RPS7, RRM2, RAI14, MYB, TFPT, HSPA5, ERP29, LLPH, SCAF8, UTP14A, CSNK2A2, XRN2, TSLIG2, SEPTIN9, RBM33, DDX3X, BOP1, SLC4A1AP, CCDC124, XRCC6, RB1, DNAJC8, SMC1A, TAF4, HNRNPUL2, WARS1, SEPTIN5, RAP1B, SRP19, DSG1, DUT, LSM3, NDC80, RPS15A, DDX24, GPATCH1, CDK6, BRD3, RAB7A, DHX29, SART3, PPIH, SPEN, PLIN2, GTF2H3, RPS29, SAR1B, DHX8, ZNF121, LSM6, NUCLEOLIN, H1-4, PPWD1, HMBOX1, ADD1, ZNF644, HNRNPA1, DENR
Column: EMS174469-supplement-Supplementary_Table_1.xlsx-THOC1-GFP_IP-Genes
Caption: such as the CBC, CHTOP, ERH, and SRSF1 (Fig. 2a, Extended Data Fig. 4b, **Supplementary Table 1**)

Genes (490): SNRPA, TPR, EIF3C, NUCLEOLIN, RPS4X, RPLP2, PSMB5, MDN1, PSMA6, RPL27A, CHERP, SNRNP40, ETF1, CSTF3, KPNA1, PCBP2, BCLAF1, SRSF7, RPL18A, DDX3X, SARNP, RBM22, EHMT1, RBBP4, ANAPC1, HNRNPD, RPL19, PPP2CA, KRT14, KPNA4, IGF2BP3, PPP2R1A, DDX41, SRSF2, EIF4A3, CPSF6, DDX21, SLC25A5, INTS15, VIM, CCT4, PGD, SF3B2, ZFR, GATA1, PRPF38B, RAB1A, TUBB6, RBBP6, SMARCA5, DKC1, SPEN, KRT10, SMARCD2, LUC7L, SNW1, EXOSC4, AKAP17A, RSRC2, ANXA2, KPNA6, SAP30BP, SRSF1, SRSF9, H1-2, DCD, EIF3M, ACIN1, SCAF1, CHD4, DDX23, MAP1B, P4HB, KPNB1, SF3B5, CDC5L, RO60, RFC2, SIN3A, UBR5, RPSA, PRPF3, HNRNPM, DDX5, RPS15A, SRSF6, SRSF4, RPL15, SRSF11, TAF5, PLRG1, FYTTD1, TBL1XR1, YTHDC2, SRSF5, MTA2, DHX36, EHMT2, RPS4Y1, BUD31, ALYREF, THOC3, HNRNPH3, RBM39, SRRM2, RPS18, HNRNPL, RBM7, DHX9, NCOA5, EP400, KPNA2, HTATSF1, PKM, HDAC2, PSMA4, ENO1, H2BC18, NKAP, ZC3H11A, BAG2, LUC7L2, EXOSC2, RBMXL1, RPS6, PMM1, HNRNPA2B1, PRP4K, UBN2, SF3A3, RPS23, IDH2, POLR2B, EIF3H, SNRPC, SQSTM1, RPL30, PRSS1, SMARCC1, SDHA, SYMPK, SON, CCT8, ZNF326, HNRNPF, CIZ1, EIF3F, RPL6, SAFB, PBRM1, PSMA2, NDUFV1, TARDBP, THOC2, SLTM, RPL3, THOC1, PFN1, KHDRBS1, PARP1, ILF3, ARF3, U2AF2, MATR3, TUBB2A, RCOR1, MSH6, ERH, THOC5, RPS3A, SRRT, WDR33, RAN, TUBB4B, DDX39B, RPS20, CLTC, ANAPC4, HSP90B1, EEF1A1, DMAP1, SFPQ, RBM12B, HSPE1, XRN2, RBBP7, RPL13, PRSS3, NPM1, HNRNPA1, PDCD6, EIF3A, HIRA, DDX39A, TUBB, SMARCC2, RUVBL1, HSPB1, XRCC5, RPL18, RPL28, P4HA1, CCT5, SMARCA4, ARL6IP4, RPS13, U2SURP, HBE1, RPS9, CCAR1, EIF3D, SNRPE, SNRNP200, ZC3H18, EXOSC9, HDAC1, EPRS1, RBM25, CDK12, PSMA1, ASH2L, INTS1, GTF3C3, SNRPA1, RPL36A, HDAC3, WTAP, XPO7, MED24, NCOR1, PRPF6, POLR2H, CAD, XRCC6, PRPF40A, MED16, DDX42, EWSR1, DARS1, MAGOH, ZNF638, RAB7A, CSNK2B, THOC6, CSNK2A1, TCP1, THRAP3, SNRPF, RPS16, MTA3, ACO2, CCDC9, CDC26, TRRAP, HNRNPAB, ACTR1A, ACTL6A, MTREX, PRKDC, PRPF31, THOC7, PUF60, SCAF11, HNRNPUL2, ZCCHC8, ARGLU1, MYL4, VCP, RPL8, TRA2A, PSMC5, SREK1, MAT2A, ZC3H6, HNRNPUL1, ZFC3H1, RPS3, CABIN1, PPIE, SRRM1, PSMB6, SF3B1, RPL14, ARF4, CPS1, RBM4B, PSMA7, MTA1, ZC3H13, POLR2A, RPS5, CPSF3, DSG1, PABPC4, EIF4A1, HNRNPA0, EXOSC7, RPL4, SNRPD2, RPS19, GAPDH, LDHA, CRNKL1, SNRPD3, ARHGEF2, USP39, HSPD1, HSP90AB1, LDHB, CPSF2, KDM1A, HIC2, KRT2, CPSF7, GTF3C4, INTS9, PHAX, CCT6A, AQR, INTS7, HNRNPH1, RPL7, RPS25, YWHAE, SART1, HNRNPA3, PFKL, SF3A2, ATP5F1A, TCERG1, HNRNPU, SNRPD1, SYNCRIP, RBMX, NUDT21, EXOSC3, HNRNPR, EIF3E, PPIG, RALY, SAFB2, TOP1, INTS4, SF3B4, APOBEC3C, BCAS2, HSPA6, ILF2, SNRPG, RPL27, EIF3K, IGF2BP1, XAB2, CSNK2A2, SMC3, SNRNP70, FASN, PRDX1, PABPN1, RPLP0, EIF3B, EXOSC6, PRDX4, CCT7, TUBA1C, GTF3C5, LSM2, ZC3H14, TALDO1, RPS8, PHF5A, NONO, RNPS1, PCBP1, FUBP3, GTF3C1, RPL13A, RANGAP1, API5, RBM26, CCNL1, MYL6, NCBP1, EEF2, GTF2I, MYH9, EIF4A2, PPIH, YBX1, PRPF19, MED14, RUVBL2, HRNR, EIF3L, RAB8A, PPIB, HSPA8, RPL22, LUC7L3, CDC23, SLC4A1AP, CDC16, UBA52, CDC40, DNAJA1, H2AC20, KRT17, DDX17, PHRF1, HSP90AA1, SNRPB, ACTA1, PSMB1, EIF3G, PRPF4, CCT2, RBM4, ZNF687, S100A4, RPL11, RAD50, NDRG1, MOV10, HNRNPK, TRA2B, CHTOP, DYNC1H1, EXOSC8, DNAJB6, INTS5, OGDHL, HNRNPC, PRMT5, GTF3C2, MTHFD1, RPS14, RPL7A, YTHDC1, SF1, PSMB4, H2AZ2, SET, AKAP8, CCT3, KRT5, RAB11A, DHX15, DDX46, SNRPB2, KRT6A, TUBAL3, SF3A1, CPSF1, RARS1, ATP5F1B, FUS, RBBP5, RBM27, PRPF8, TAF15, FIP1L1, KRT19, MYH10, TRIM28, WDR18, RPL38, NCBP2, APOBEC3B, NUMA1, RPS7, EFTUD2, SAP18, KPNA3, HSPA5, PABPC1, CPSF4, TUBA1B, RPS11, HSPA9, PRPF38A, PGK1, ANAPC7, CBFA2T3, KRT18, SUGP2, SRSF3, IDH1, SF3B3, DNAJC8, FBL
Column: EMS174469-supplement-Supplementary_Table_1.xlsx-THOC1-GFP_IP_Grad-Genes; EMS174469-supplement-Supplementary_Table_1.xlsx-THOC1-GFP_IP_Grad_nuclease-Genes
Caption: such as the CBC, CHTOP, ERH, and SRSF1 (Fig. 2a, Extended Data Fig. 4b, **Supplementary Table 1**)

Paper: PMC7614608
